Paper: PMC9528698 (part 14 of 51)
Source: Rummagene, which extracts columns of genes from supplementary tables. Genes are given as human symbols even where the study used another organism, and not in the table's order.

Column: NIHMS1835045-supplement-Supp_table_20_1.xlsx-control_RBM20-Gene
Genes (228): ACE2, ACTN1, ADA, ADAMTS19, ADH1B, ADM, AKR1A1, ALG2, ANKRD33B, ANO5, AP5Z1, APLNR, APOE, AQP7, ARF4, ATP5MG, BMPER, C14orf119, C14orf180, C16orf95, C3, C7, CACNA2D3, CATSPERB, CCBE1, CCDC12, CCL11, CCL2, CDC42EP4, CDH18, CHRDL2, CHRM2, CLNK, COL9A3, COX6A2, COX7B, CSF1, CSRP1, CSRP3, CTNNA3, CTSC, CYC1, DDOST, DLK1, DNHD1, DRC11, EDNRB, ELANE, EPHA6, ERBB4, EVA1A, FAIM2, FAM184A, FBLIM1, FGF10, FGF12, FGFR4, FLNB, G0S2, GBP1, GFRA1, GOT1, GPC5, GPR157, GPX3, GRID2, GTF2IRD1, H1-0, HES1, HIGD1B, HOOK2, HSPB3, ID2, IDH2, IGDCC4, IGFBP4, IKBIP, IMPDH2, IRF1, ISCA2, ISOC1, KANK3, KAZN, KCNE4, KCNIP1, KCNMB1, KCNQ1, LAMC2, LAPTM4B, LDLR, LMO3, LRCH4, LRTM1, LSAMP, LSM10, LSP1, MARCKSL1, MELTF, MGST1, MIDN, MKRN3, MLST8, MOB3A, MRGPRF, MT-ND4, MT1X, MYBPC3, MYH13, MYH4, MYL6, MYL9, NDRG2, NDUFB1, NDUFB3, NEBL, NGF, NHERF2, NID2, NLGN1, NMRK2, NOVA1, NPPC, NXN, PCBP3, PDE10A, PDE1C, PDGFRB, PECAM1, PGF, PIGH, PKNOX2, PKP2, PLAU, PLCXD3, PLN, PLXND1, POLA2, POU5F1, PPARG, PPARGC1B, PPL, PPP1R3C, PRICKLE1, PRMT9, PSMA4, PTGES, PTGIR, PTMA, R3HDML, RAMP1, RARRES2, RASD1, RASL12, RBM20, RBM3, RBM8A, RET, RFX8, RGR, RHOJ, RIPOR3, RNF212B, RPL13A, RPL21, RPL23, RPL27A, RPL31, RPL34, RPLP0, RPS17, RPS20, RPS25, RPS27A, RPS6, RXRG, RYR2, SAT2, SDK1, SEPTIN9, SERHL2, SH3PXD2B, SH3RF2, SHISA5, SLC16A12, SLC18A2, SLC1A2, SLC24A3, SLC2A3, SLC6A6, SLC7A1, SLCO2B1, SNRPE, SNRPG, SOCS1, SOCS5, SRPX, ST3GAL2, ST3GAL5, STUM, TECRL, TIMM44, TLL1, TM4SF1, TMEM258, TMEM69, TNFAIP6, TNFRSF12A, TNFRSF19, TNNC1, TNNT2, TOB1, TPM2, TPM4, TRIM47, TSPAN11, TTYH2, TXNRD1, TYMP, UBA3, UBTD1, UQCRB, VASH2, VASN, VASP, XIRP1, YARS1, YBX1, ZYX

Column: NIHMS1835045-supplement-Supp_table_20_1.xlsx-control_TTN-Gene
Genes (396): A4GALT, ACAT2, ACE2, ACVRL1, ADA, ADAMTS17, ADAMTS19, ADAMTS4, ADAMTSL2, ADH1B, ADIRF, ADM, AGBL1, AGBL5, AKIRIN1, AKR1C1, ANAPC2, ANKRD33B, ANO5, APLNR, APOD, APOE, APOL3, ARAP3, ARF4, ARHGAP29, ARHGEF2, ASB2, ASIC2, ASS1, ATP1B3, ATP6V1F, AUP1, BCAR3, BCL3, BHLHE40, BICDL1, BIN3, BLVRB, BMPER, BMX, BRMS1, BZW2, C3, C7, CACNA2D3, CATSPERB, CCBE1, CCL11, CCL2, CCN1, CCT5, CD101, CD82, CDC42EP1, CDC42EP2, CDC42EP4, CDH18, CDK18, CDKL4, CHI3L1, CHMP4B, CHRDL2, CHRM2, CHSY1, CLIC4, CSF1, CSMD1, CSNK1A1, CTSC, CYGB, CYSLTR2, DARS2, DDX20, DGKI, DNAJA3, DNPEP, DOCK2, DPP10, DPY19L2, DRC2, DUSP1, DUSP4, EDNRB, EFCAB3, EHD2, EIF2B2, EIF4A1, EIF4E, ELANE, ELOVL2, EMC6, ERH, ESRRA, ETS1, ETS2, EVA1A, FABP4, FADS1, FAIM2, FAM184A, FAM50A, FBLIM1, FGF10, FGF12, FGF7, FGFR4, FLT3, FMNL1, FTH1, FTL, G0S2, GADD45B, GBE1, GGT5, GLIS2, GMPPB, GNAO1, GPC5, GPRC5A, GPX3, GRIK1, GRINA, GTF2IRD1, GUCY1A1, H1-0, H2AC6, H3-3B, HDAC1, HES1, HIC1, HILPDA, HOOK2, ICAM1, ID1, ID2, ID3, IDH2, IER2, IER3, IFITM2, IFITM3, IGDCC4, IGFBP4, IL18R1, ILF3, IMPDH2, INO80D, INSYN2B, IRF1, IRX3, ISYNA1, JMJD6, JTB, JUNB, JUP, KAZN, KCND3, KCNE4, KCNK15, KCNQ1, KIAA1671, KLF10, KLHL31, KLHL5, KPNA2, LAPTM4B, LARP6, LARP7, LDHA, LDLR, LRCH4, LRRC32, LRTM1, LSAMP, LYSMD2, MAOA, MAPK4, MARCKSL1, MCFD2, MED19, MELTF, MFAP2, MGST1, MID1IP1, MIDN, MKRN3, MPZL1, MRGPRF, MROH2B, MRPS21, MT-ND1, MT1E, MT1X, MTSS2, MYH13, MYL6, MYO7A, MYRFL, NAMPT, NAV3, NDRG2, NDUFAF4, NDUFB1, NECTIN2, NEURL1, NFKB2, NGF, NGFR, NHERF2, NID2, NIT2, NMT1, NOC2L, NOVA1, NPM1, NPPC, NQO1, NR4A1, NR4A3, NUPR1, OLFM4, OPA3, ORMDL1, OSMR, OST4, PALMD, PAMR1, PDE10A, PDE1A, PDE1C, PDGFRB, PECAM1, PGCKA1, PGD, PGF, PGRMC1, PHF5A, PHGDH, PHKG2, PHLDB3, PIK3C2B, PIM1, PKIG, PLA2G2A, PLAG1, PLAU, PLAUR, PLCXD3, PLEKHA7, PLOD1, PLPP1, PLXND1, PNRC1, PNRC2, POLA2, POLD2, POR, PPL, PPP1R11, PPP1R15A, PPP1R3C, PSMA7, PSMC5, PSME1, PTBP3, PTGES, PTGES2, PTGFR, PTGIR, PTGIS, PTMA, PTPRS, RAB13, RARRES1, RARRES2, RASD1, RASSF5, RASSF9, RBM8A, RELA, RELB, RGMA, RGR, RHOJ, RIPOR3, RNF122, RNF212B, RNF24, RNF5, RPL13A, RPL18, RPL21, RPL23, RPL27, RPL28, RPL3, RPL31, RPL34, RPL37A, RPLP0, RPLP2, RPS14, RPS18, RPS19BP1, RPS25, RPS28, RPS6, RPS7, RTCB, RXFP1, RYR2, S100A4, S100A9, S1PR3, SAT2, SCD, SEC61B, SELENBP1, SELENOK, SEPTIN9, SGK1, SH3BGRL3, SH3GL2, SHISA5, SLC19A3, SLC1A2, SLC24A3, SLC25A6, SLC2A3, SLC35F2, SLC4A3, SLC51A, SLC7A6OS, SLCO2B1, SMG6, SMYD1, SNRPE, SNRPG, SOCS3, SPDYE2, SPDYE5, SPHKAP, SQSTM1, SREBF1, SRPX, SSR1, ST3GAL4, ST3GAL5, STK10, STUM, SUSD1, TBX20, TCEAL9, TCIRG1, TECRL, TFAP2E, TGFB1I1, TIMM44, TKT, TLE2, TLL1, TM4SF1, TMED9, TMEM100, TMEM147, TMEM176A, TMEM258, TMEM45A, TMSB4X, TNFAIP6, TNFRSF19, TOB1, TPM4, TRIB1, TRIM47, TRIP10, TSPAN11, TUBA1C, TXNRD1, TYMP, UBTD1, UCK2, UPP1, URM1, VASN, VASP, VCF1, VEGFD, XBP1, YARS1, YIF1A, ZFP36, ZFTA, ZNF385A, ZNF691

Column: NIHMS1835045-supplement-Supp_table_22.xlsx-Sheet1-PC1_gene_symbol
Caption: described pericyte (PC1-3) and three smooth muscle cell states (SMC1.1, SMC1.2, SMC2, Fig. 3A, **Table S22**)
Genes (89): ABCC9, ADAMTS12, ADAMTSL3, ADGRB3, ADGRF5, AGAP1, ANKS1A, ARHGAP15, ARHGAP42, ARHGAP6, ARL15, BMP5, CCDC92, CD36, CD38, CDC42BPA, CERS6, CHD9, COL5A3, CPM, CYSLTR2, DAB1, DACH1, DCBLD1, DENND2A, DLC1, DSCAML1, EBF1, EBF2, EGFLAM, ENOX1, EPB41L2, EPS8, FAM162B, FIGN, FLT1, FNBP1L, FRMD3, FYN, GPHN, GRK5, GUCY1A2, HIGD1B, KANK1, LAMA4, LARGE1, LHFPL6, LIN7A, MAML2, MYO1B, NCAM2, NLGN1, NRP1, P2RY14, PAG1, PARD3, PDE10A, PDE1C, PDE7B, PDE8A, PDZD2, PID1, PLCB4, PLCL1, PLXDC1, PLXDC2, PREX2, PSD3, PTEN, RAD51B, RAPH1, RFTN1, RGS5, RIPOR3, SCN7A, SGIP1, SH3RF1, SHISA6, SLC12A2, SLC16A12, SPRED1, SPRED2, SPTBN1, STEAP4, STK39, TFPI, TMTC1, ZBTB20, ZEB2

Column: NIHMS1835045-supplement-Supp_table_22.xlsx-Sheet1-PC2_gene_symbol
Caption: described pericyte (PC1-3) and three smooth muscle cell states (SMC1.1, SMC1.2, SMC2, Fig. 3A, **Table S22**)
Genes (95): ADAMTS2, ADGRF5, ADGRL3, ADH1B, ANK3, ARHGAP15, ARID5B, ASAP1, ATXN1, BACE2, BCL2, C1S, CALD1, CCDC102B, CD44, CEBPD, CELF2, CFH, CHSY3, CLSTN2, CNR1, COL1A1, COL1A2, CRIM1, DAAM1, DMD, ELN, EXT1, FHL1, FHL2, FHL5, FOXP1, GLIS3, ID4, IGFBP5, IMMP2L, INPP4B, ITGA1, JAG1, KCNT2, KLHL29, LAMA3, LGI4, LGR4, LMCD1, LMOD1, LPP, MAGI1, MAML2, MAP1B, MAP3K5, MED13L, MYCBP2, MYO10, NAALADL2, NCKAP5, NEXN, NFIA, NLGN1, NNMT, NTN1, OSMR, PALLD, PARD3B, PARM1, PCDH9, PCSK5, PEAK1, PELI2, PICALM, PKD2, PLD5, PRRX1, PTPN13, PXDNL, RALGPS2, RANBP17, RBPMS, SASH1, SEMA5A, SLC38A2, SLC39A11, SLC7A2, SLIT3, SMOC2, SMURF1, STEAP4, SYNPO2, SYTL2, TAGLN, TANC1, TIMP3, TJP1, TOGARAM2, ZEB2

Column: NIHMS1835045-supplement-Supp_table_22.xlsx-Sheet1-PC3_gene_symbol
Caption: described pericyte (PC1-3) and three smooth muscle cell states (SMC1.1, SMC1.2, SMC2, Fig. 3A, **Table S22**)
Genes (100): ACTA2, ACTB, ACTG1, ADIRF, AGT, ANXA5, APOD, ATP5F1B, B2M, BGN, BTG1, C11orf96, CCDC85B, CD151, CD63, CD81, CD9, CEBPD, CFL1, COL1A2, COX4I2, COXFA4L2, CPE, CST3, CYGB, EEF1A1, EIF1, EPHX1, FABP4, FABP5, FLNA, FTH1, FTL, GAPDH, GAS6, GGT5, GJA4, GSN, GSTP1, H3-3B, HLA-A, HLA-B, HLA-C, HSP90AA1, ID3, IFITM2, IFITM3, IGFBP2, IGFBP5, IGFBP7, ITGB1, ITM2B, ITM2C, JUND, KCNJ8, LAPTM4A, LGALS1, MFGE8, MGP, MT-CO3, MT2A, MYL12A, MYL6, MYL9, PPP1R14A, PRDX1, PTMA, RABAC1, RGS5, RHOB, RPL10, RPL11, RPL13, RPL15, RPL18, RPL41, RPL8, RPLP1, RPS15, S100A11, SERF2, SLC25A3, SOD3, SPARC, SPARCL1, SRP14, STEAP4, TCF15, THBS4, TIMP1, TIMP3, TMEM59, TMSB4X, TPI1, TUBA1A, TUBA1B, TXNIP, UBB, UBC, VIM

Column: NIHMS1835045-supplement-Supp_table_22.xlsx-Sheet1-SMC1_1_gene_symbol
Caption: described pericyte (PC1-3) and three smooth muscle cell states (SMC1.1, SMC1.2, SMC2, Fig. 3A, **Table S22**)
Genes (95): ACTA2, ACTN1, AFF3, AKAP6, ARHGEF10L, ATP10A, ATP1A2, ATP2B4, CACNA1A, CACNA1C, CACNB2, CAP2, CARMIL1, CASQ2, CCDC3, CSDC2, CTNNA3, DGKG, DMD, DOCK8, DSTN, DTNA, ELN, ENTPD1, ERBB4, FCHSD2, FILIP1, FKBP5, FLNA, FRMD4A, GPC6, GRIP2, HSPG2, ITGA8, JPH2, KCNAB1, KCNMA1, KIAA1217, KIF13A, L3MBTL4, LAMA3, LBH, LGR6, LMOD1, LTBP1, MAGI1, MAML3, MCAM, MSRB3, MYH11, MYO1E, MYOCD, MYOM1, NTN4, NTRK2, NTRK3, PALLD, PDE3A, PDK4, PDLIM5, PDZRN3, PIP5K1B, PITPNC1, PLCB1, PPM1L, PPP1R12A, PPP1R12B, PRDM16, PRKG1, RBPMS, RCAN2, RGS6, ROR1, RYR2, SDK1, SH3RF3, SLC22A3, SLC38A11, SLC8A1, SLIT3, SLMAP, SORBS1, SORBS2, SORT1, SPARCL1, SVIL, TAGLN, TBC1D1, TBX2, TMEM51, TPM2, TSC22D1, TTLL7, ZBTB7C, ZFHX3

Column: NIHMS1835045-supplement-Supp_table_22.xlsx-Sheet1-SMC1_2_gene_symbol
Caption: described pericyte (PC1-3) and three smooth muscle cell states (SMC1.1, SMC1.2, SMC2, Fig. 3A, **Table S22**)
Genes (92): ADAMTS10, ADCY3, AFF3, AKAP6, ANKRD29, ARHGAP26, ARHGEF7, ATP10A, ATP2B4, BCAS3, CABP1, CACNA1A, CACNA1C, CACNB2, CARMIL1, CASQ2, CCDC3, CRTC3, CTDSPL, CTNNA3, DCN, DGKG, DGKH, DMD, DOCK8, DTNA, FCHSD2, FKBP5, GRIP2, HIF3A, HIP1, HMGN3, IL1RAPL2, KALRN, KCNAB1, KCNB1, L3MBTL4, LAMA3, LDB3, LRRTM3, MAML3, MRTFB, MYH11, MYOCD, NCKAP5, NIBAN1, NTRK3, NUDT4, PALLD, PDE3A, PDK4, PEAK1, PIP5K1B, PITPNC1, PLA2G5, PLCB1, PLCE1, PLD5, PLPP1, PPM1L, PPP1CB, PPP1R12B, PRKG1, PRLR, PTP4A3, PTPRG, RABGAP1, RANBP3L, RAPGEF5, RASSF4, RCAN2, RGS6, SCN3A, SH3RF3, SLC38A11, SLC8A1, SLCO3A1, SLIT3, SPARCL1, SRL, SSH2, TBC1D1, TBX2, TCF7L2, TLE1, TOX2, TPTEP2-CSNK1E, TSC22D1, XYLT1, ZBTB7C, ZEB1, ZFHX3

Column: NIHMS1835045-supplement-Supp_table_22.xlsx-Sheet1-SMC2_gene_symbol
Caption: described pericyte (PC1-3) and three smooth muscle cell states (SMC1.1, SMC1.2, SMC2, Fig. 3A, **Table S22**)
Genes (100): ACTA2, ACTN1, ADAMTS2, ADGRL3, AKAP12, ANK3, ANTXR1, AOPEP, ATXN1, BICC1, CCDC3, CDH13, CELF2, CFH, CLSTN2, COL14A1, COL1A1, COL1A2, COL6A3, COL8A1, CRIM1, CSGALNACT1, DAAM1, DCLK1, DLG2, DMD, DST, EDIL3, ELN, ENAH, EXT1, FBN1, FGF14, FHL1, FHL2, FLNA, FN1, FOXO1, GATA6, GLIS3, GPC6, HIF3A, HMCN1, HMCN2, ID4, IGF1R, ITGA1, ITGA11, ITGA8, ITGA9, KCNT2, LAMA2, LGR4, LMCD1, LMOD1, LTBP1, MACF1, MAGI1, MAGI2, MECOM, MICAL2, MICAL3, MID1, MSRB3, MTHFD1L, MYH10, MYH11, NAALADL2, NAV2, NEXN, NFIA, PALLD, PARD3B, PDE4D, PDLIM3, PDZRN3, PLD5, PLPP1, PLXDC2, PRELID2, PRKG1, PXDNL, RYR2, SASH1, SDK1, SGCD, SHROOM3, SLIT3, SORBS1, SOX6, SULF1, SVIL, SYNPO2, SYTL2, TAGLN, TANC1, THRB, TNC, TTLL7, USP53

Column: NIHMS1835045-supplement-Supp_table_21_5.xlsx-LMNA_control-Gene
Genes (322): ABLIM1, ADAMTS3, ADAMTSL1, ADCY2, ADGRG7, ADRA1B, AFAP1L1, AFF1, AFF3, AGMO, AK5, AKT3, AP2A2, APBB2, ARHGAP10, ARHGAP26, ARHGEF7, ARL15, ASAP1, ASAP2, ATOSA, ATP10A, ATP10D, ATP2C1, ATP9A, ATXN1, BACH2, BCL2L11, BMP4, BMPR2, BTBD8, BTBD9, CACNA1C, CARMIL1, CASK, CBLN1, CCDC68, CCN2, CCND3, CCR9, CDC25A, CDH2, CDKL1, CENPE, CEP290, CFH, CHST7, CLMN, COBLL1, COL21A1, COL4A1, COL4A2, COL4A3, COL4A4, COL6A6, COLEC12, CORIN, CRACD, CRADD, CRIM1, CRPPA, CSGALNACT1, CTDSPL, CTIF, CTPS2, CUL4B, CYP19A1, DAPK1, DENND1A, DENND4C, DERA, DGKH, DOCK11, DOCK5, DOCK9, DYNC2LI1, EDNRA, EEF2K, EFHD1, ELAPOR2, ELF1, EMILIN3, ENOX2, EPS15, ERCC6, EVA1C, EVI5, FAM117B, FBXL2, FBXL20, FCHO2, FCHSD2, FGD4, FHDC1, FIGN, FKBP5, FMNL2, FNIP2, FOSB, FOXN2, FOXO1, FOXO3, FOXP1, FSD1L, FUT8, GAB1, GCNA, GDF10, GLRX, GPCPD1, GRB10, HACE1, HAPLN1, HECTD4, HEG1, HEY1, HIF3A, HMGCLL1, HPGD, HS3ST1, HS6ST2, HTR4, ICA1L, IGF1R, IL16, IL1RAPL1, INMT, INPP4A, INPP5A, INSR, IQGAP2, IQSEC3, IRAK3, IRS2, ITGA1, ITGA10, ITGB5, ITGB8, ITPR1, JAK2, JAM3, KALRN, KANK1, KCNMB4, KDM1A, KDM3A, KIAA0825, KIF13B, KIF5C, KLF12, KLF2, KLF3, KLF7, KLHDC10, KLHL24, KLHL29, KLHL32, LAMB1, LDLRAD4, LIN7A, LRRC17, LTBP2, MAMDC2, MAP1B, MAP2, MAP3K3, MAP4, MAP4K5, MED13L, MEOX2, MIB1, MICAL2, MINDY3, MME, MOB3B, MRC1, MRTFA, MSH2, MTMR14, MTSS1, MTUS1, MUSK, MXI1, MYO1D, N4BP2L1, NAP1L1, NAV2, NCOA2, NEO1, NFATC2, NIBAN1, NLRP1, NNMT, NOX4, NPAS3, NPPB, NRG3, NRXN3, NUMBL, OGA, OMD, OR1L8, OSBPL6, OSBPL9, PACSIN2, PAPLN, PARD3B, PCSK5, PCSK6, PDK3, PDS5A, PDZD2, PDZRN4, PEAK1, PER1, PHACTR1, PI16, PIK3CA, PIWIL4, PLB1, PLCB4, PLEKHH2, PLXDC2, PLXNA2, POC1B, POLR2A, POM121, POSTN, PPM1B, PPP1CB, PRICKLE2, PRKAG2, PRR16, PRTG, PTPN13, PTPN9, PTPRG, PTPRM, RAB11FIP3, RAB8B, RADIL, RANBP17, RANBP9, RAPGEF2, RASAL2, RBM44, REPS1, RFTN2, RGS11, RHOBTB3, RND3, RNF115, RNF144A, ROR1, RUNX2, SEPTIN11, SESN1, SESN3, SFRP4, SGIP1, SH3RF3, SHISA6, SHROOM3, SKI, SLC10A6, SLC22A15, SLC25A43, SLC38A7, SNCAIP, SORBS1, SORBS3, SORT1, SPECC1, SPIN1, SPRED2, SPSB1, SRGAP2, SSX2IP, STIM1, STK17B, STK24, STK38, STX7, SULF1, SUSD4, SYBU, SYNPO2, SYT17, SYTL4, TACC1, TBCK, TENM4, TFDP2, THSD4, TIPARP, TLE1, TMEM131L, TMEM132C, TMEM144, TMEM232, TMEM50B, TOP6BL, TPD52L1, TSC22D3, UACA, UBAP2, USP53, USP54, UTRN, VIPR2, WARS2, WASF2, WDFY2, WNK3, WWC2, XG, ZBTB16, ZFHX3, ZNF235, ZNF33A, ZNF385D, ZNF704

Column: NIHMS1835045-supplement-Supp_table_21_5.xlsx-PKP2_control-Gene
Genes (83): ADRA1B, AFF3, AKT3, ANKRD28, ARHGAP10, ARL15, ASAP1, ATP10A, BACH2, BCAT1, BMP4, CARMIL1, CCND3, CORIN, CRIM1, CTIF, DIPK1C, DOCK5, EEF2K, EFHD1, ENOX2, EPHB4, FGD4, FOXO3, FOXP1, GALNT13, GALNT15, GALR1, GLYATL2, HEG1, IGF1R, INSR, ITGB5, KALRN, KCNAB1, KIF13B, KIF5C, KLHL24, KLHL29, LRRC17, LTBP2, MAMDC2, MAP1B, MAP6, MED13L, MME, MOB3B, MTSS1, MTUS1, N4BP2L1, NAV2, NEO1, NFATC2, NOX4, PCSK5, PLXDC2, POC1B, PRR16, PTPN13, RAB8B, RASAL2, RND3, RNF115, ROR1, SESN3, SGIP1, SH3RF3, SHISA6, SLITRK4, SNCAIP, SORBS1, SSX2IP, STK17B, SULF1, SYT17, SYTL4, THSD4, TIPARP, TMEM132C, TMEM144, TTC9, UACA, UTRN

Column: NIHMS1835045-supplement-Supp_table_21_5.xlsx-PVneg_control-Gene
Genes (152): ABCC5, ADRA1B, AFF3, AGMO, AMOTL1, ARHGAP10, ARHGEF26, ARL15, ASAP1, ASAP2, ATP10A, ATP10D, ATP9A, AUTS2, BACH2, BICD1, BICRAL, BMP5, CAMK2A, CCDC102B, CCN2, CCND3, CDH11, CENPP, CHST7, CLMN, COL21A1, COL8A1, COLEC12, CRPPA, CSMD1, CYS1, DCAKD, DCLK2, DENND2A, EDNRA, EEF2K, EPHA3, EXT1, FCHSD2, FGD4, FGF14, FMNL2, FMNL3, FNIP2, FOSB, FOXO3, FREM1, GLYATL2, GNG7, GPI, HAPLN1, HEY1, HPGD, IL16, IL17D, INO80D, INPP5A, INSR, ITGA1, ITGA10, ITGB5, KALRN, KCNAB1, KCNIP1, KIF13B, KIF5C, KIRREL3, KLF12, KLHL29, LAMB1, LDLRAD4, LIN7A, LTBP2, MAP1B, MED13L, MEOX2, MIB1, MICAL2, MRTFA, MTSS1, MTUS1, MYO15B, MYO1D, NEO1, NHS, NIBAN1, NOX4, NPPB, NRG3, NRXN3, NYAP2, OSBPL6, PCSK6, PDZD2, PHACTR1, PITPNM2, PLCB4, PLCG2, PLEKHH2, PLXDC2, PLXNA2, POSTN, PRR16, PTPN13, PTPN9, RAB11FIP3, RAPGEF5, RASAL2, REPS1, RERE, RFTN2, RNF115, ROR1, RUNX2, SEZ6L, SGIP1, SHROOM3, SLC10A6, SLC25A43, SLC26A3, SLC27A6, SLC30A10, SMOC2, SNCAIP, SNPH, SORBS1, SORT1, SPECC1, SPRED2, STIM1, STOX2, SULF1, SUSD4, SYNPO2, TBC1D19, TEKTIP1, THSD4, TIPARP, TLL2, TMEM131L, TMEM132C, TNS3, TOP6BL, TPD52L1, UACA, USP54, UTRN, VAV3, ZNF182, ZNF385D, ZNF704

Column: NIHMS1835045-supplement-Supp_table_21_5.xlsx-RBM20_control-Gene
Genes (106): ADRA1B, AFF3, ANO2, ARHGAP10, ARL15, ASAP1, ATP10A, BACH2, BICD1, CCDC68, CCN2, CCND3, CDH11, CFH, CLMN, CNKSR2, COL8A1, CRACD, CTIF, CUL4B, DOCK5, DOCK9, FBXO24, FGD4, FMNL2, FOXO3, FOXP1, FSD1L, GLYATL2, HEG1, HEY1, HPGD, HS3ST3B1, HS6ST2, HTR4, ITGA1, ITGA10, ITGB5, KALRN, KCNAB1, KIF13B, KIF5C, KIRREL3, KLF2, KLF3, KLHL29, KRTCAP3, LDLRAD4, LIPH, LTBP2, MAMDC2, MAP1B, MAP6, MED13L, MEOX2, MICAL2, MOB3B, MTSS1, MTUS1, MYO1D, N4BP2L1, NEO1, NHS, NOX4, NPPB, NRG3, NRK, OMD, OSBPL6, PCSK6, PDZRN4, PI16, PLB1, PLCB4, PLEKHH2, PLXDC2, POC1B, POSTN, PPP1CB, PRR16, PTPN13, PTPRM, ROR1, SEPTIN11, SESN3, SGIP1, SHISA6, SLC22A15, SMC4, SNCAIP, SORBS1, SORT1, STK17B, SULF1, SVEP1, SYNPO2, TENM4, THSD4, TIPARP, TMEM132C, TOP6BL, TPD52L1, TPO, UACA, UTRN, ZNF704

Column: NIHMS1835045-supplement-Supp_table_21_5.xlsx-TTN_control-Gene
Genes (376): ABCA3, ABLIM1, ABLIM3, ABO, ACTA1, ADAMTS16, ADAMTSL1, ADCY2, ADRA1B, AFF3, AGMO, AGPS, AKAP13, AKT3, ALG10, ANKRD28, ANXA5, AOPEP, APBB2, ARHGAP10, ARHGAP22, ARHGAP26, ARHGEF26, ARHGEF7, ARL15, ASAP1, ASAP2, ASCC3, ASPN, ATG2B, ATOSA, ATP10A, ATP10D, ATP9A, ATXN1, AUH, AUTS2, BACH2, BCAT1, BICC1, BICD1, BMAL1, BMP4, BMP6, BNIP3L, BOC, C2CD5, CACNA1C, CADM1, CARMIL1, CCDC171, CCDC68, CCDC7, CCN2, CCND3, CCNG2, CD109, CDH11, CDH13, CDH2, CDK8, CENPE, CEP290, CERS6, CFH, CHST7, CLMN, CMYA5, CNKSR2, CNTN4, COBLL1, COL4A1, COL4A2, COL8A1, COLEC12, COLGALT2, CORIN, CPEB3, CPEB4, CRACD, CRADD, CREB3L4, CRIM1, CRPPA, CSAD, CTIF, CTPS2, CUL4B, CYS1, DAPK1, DAPK2, DDX60, DENND1A, DENND4C, DENND6A, DERA, DGKH, DIP2C, DMTF1, DOCK11, DOCK5, DOCK9, DST, DTX4, DYNC2LI1, DYRK2, EDNRA, EEF2K, EFHD1, ELF1, ENOX2, ETV1, EVI5, F2R, FAM117B, FAXDC2, FBN2, FBXO38, FBXO42, FCHO2, FCHSD2, FGD4, FGF14, FHDC1, FHIT, FIGN, FMNL2, FMO3, FN1, FNIP2, FOXO3, FOXP1, FXYD6-FXYD2, GAB1, GALNT13, GALR1, GATA6, GLIS1, GLYATL2, GPCPD1, GPI, GPR137B, GRB10, HEG1, HERC3, HEY1, HMGCLL1, HPGD, HS3ST3B1, HS6ST2, HTR4, HTT, ICA1L, IGF1R, IGFBP2, IL16, IL1RAPL1, INMT, INPP4A, INPP5A, INSR, IQGAP2, IQSEC3, IRAK3, IRS1, IRS2, ITGA1, ITGA10, ITGAV, ITGB5, ITGB8, KALRN, KCNAB1, KDM1A, KDM3A, KIAA0586, KIAA0825, KIF13B, KIF5C, KIRREL3, KLF12, KLF2, KLF3, KLF7, KLHDC10, KLHL24, KLHL29, KLHL32, LAMB1, LDLRAD4, LRMDA, LRRC17, LRRK2, LTBP2, MAMDC2, MAP1B, MAP2, MAP3K3, MAP3K5, MAP4K5, MAP6, MAPK8, MBNL2, MED13L, MEOX2, MICAL2, MINDY3, MME, MOB3B, MOXD1, MRTFA, MTMR14, MTSS1, MTUS1, MUSK, MXI1, MYEF2, MYO1D, N4BP2L1, NADK, NAV2, NCOA2, NDC80, NEO1, NFATC2, NFKBIZ, NIBAN1, NLRP1, NMD3, NNMT, NOX4, NPAS3, NPPB, NRG3, NRXN3, NTF3, OGA, OGFRL1, OMD, OSBPL6, PAG1, PAPLN, PARD3B, PCOLCE2, PCSK5, PCSK6, PDGFA, PDZD2, PDZRN4, PEAK1, PELI1, PHACTR1, PI15, PI16, PIK3CA, PIWIL4, PLAGL1, PLCB4, PLEKHA1, PLEKHH2, PLSCR4, PLXDC2, PLXNA2, PMEPA1, POC1B, PODN, POLR2A, POSTN, PPM1B, PPP1CB, PREX2, PRICKLE2, PRKX, PRR16, PRTG, PTPDC1, PTPN13, PTPN9, PTPRE, PTPRG, PTPRM, RAB8B, RAD51B, RADIL, RANBP17, RANBP9, RAPGEF2, RASAL2, REPS1, RETREG1, RFTN2, RGL1, RGS11, RHOBTB3, RNF115, RNF144A, ROR1, RPS6KA2, SCN7A, SEPTIN11, SESN1, SESN3, SGCD, SGIP1, SH3RF3, SHISA6, SHROOM3, SHROOM4, SIX4, SLC22A15, SLC25A45, SLC44A1, SLCO3A1, SMAD7, SNCAIP, SORBS1, SORBS3, SORT1, SP110, SPECC1, SPRED2, SPSB1, SRGAP2, SSX2IP, STK17B, STK38, SULF1, SUSD4, SVEP1, SYNE1, SYNPO2, SYT17, SYTL4, TBC1D1, TCP11L1, TCP11L2, TENM4, TFDP2, THBS4, THSD4, TIPARP, TLL2, TMEM131L, TMEM132C, TMEM144, TMEM204, TMEM232, TMEM50B, TMEM71, TNS3, TOP6BL, TPD52L1, TRIO, TSC22D3, TXNIP, UACA, UBAP2, UBE2H, USP40, USP53, USP54, UTRN, VIPR2, WARS2, WDR48, WFDC10B, WWC2, XG, ZBTB16, ZFAND5, ZMAT1, ZNF235, ZNF385D, ZNF438, ZNF704, ZPLD1

Column: NIHMS1835045-supplement-Supp_table_52_6.xlsx-PKP2_control-Gene
Genes (6): CCL4, CD69, CELF2, IFNG, LINGO1, TXNIP

Column: NIHMS1835045-supplement-Supp_table_52_6.xlsx-TTN_control-Gene
Genes (5): ARL17B, CELF2, MYL2, NPPB, TXNIP

Column: NIHMS1835045-supplement-Supp_table_21_12.xlsx-LMNA_control-Gene
Genes (99): ADAMTS15, ADAMTSL1, ADGRG7, AFF2, AFF3, AKT3, ALDH6A1, ANKRD29, ANO3, APBB2, ARHGAP10, ARHGAP26, ARHGEF26, ARL15, ATP10A, CA8, CARMIL1, CCN2, CCND3, CDH20, CERS6, CHST7, COL21A1, COL4A3, CP, CTDSPL, DAPK1, DOCK5, ELL2, EMB, FAM25C, FGD4, FIGN, FKBP5, FMNL2, FOXO3, FXYD1, GATA6, GLDN, GPM6B, GRB10, HBB, HIF3A, HTR4, IL16, ITGA1, ITGB8, KALRN, KANK1, KIF13B, KLF11, LAMA3, LAMB1, MAMDC2, MAP2, MED13L, MEGF6, MICAL2, MOB3B, MROH9, MRPL44, MTSS1, NOX4, NPPB, NRXN3, OCA2, PARD3B, PDLIM1, PDZRN4, PLD5, PLXDC2, PPM1B, PRELP, PTPN13, PTPRB, PWWP3B, RAPGEF5, RRAS2, RYR3, SAMHD1, SLC19A2, SLC25A45, SLC44A5, SMOC1, SORBS1, SORT1, SPRED2, STK17B, SVEP1, SYTL4, TFDP2, TMEM132C, USP53, VGLL3, WNK3, YPEL2, ZBTB16, ZCCHC2, ZFAND5

Column: NIHMS1835045-supplement-Supp_table_21_12.xlsx-PKP2_control-Gene
Genes (88): ADAMTS3, ADRA1B, AFF2, AKT3, ANKRD24, APBB2, ARHGAP10, ARHGEF26, ARL15, BMP5, BTG2, CARMIL1, CCL4, CCN2, CCN5, CCND3, CD163, CERS6, CHST7, CP, CRIM1, CTDSPL, CYB5R4, DOCK9, ENOX2, FCHSD2, FGD4, FIGN, FKBP5, FOXO3, FRMPD4, GALNT13, GALNT15, GCNT1, GLDN, GPM6B, GRIA1, GUCY1A2, HACL1, HTR7, ICA1L, IL16, IRS1, ITGA1, KCNB2, KIF13B, KLF9, LEPR, MAMDC2, MAP2, MED13L, MEOX2, MFAP5, MOB3B, MRC1, MS4A6A, MTSS1, NOX4, NRXN3, NXPE1, PARD3B, PDK3, PDZRN4, PIK3CA, PLXDC2, PRELID2, PRR16, PTPN13, RAPGEF5, RGCC, RGS7, RYR3, SESN3, SGIP1, SMAD9, SORT1, SPRED2, STK17B, TBXAS1, TIPARP, TMEM132C, TMEM61, TSC22D3, TTLL3, USP53, VGLL3, XG, ZBTB16

Column: NIHMS1835045-supplement-Supp_table_21_12.xlsx-PVneg_control-Gene
Genes (28): ARHGAP10, ARHGEF28, BMP5, CSMD1, FBXO42, FKBP5, GPC3, HS3ST5, INO80D, KCNN3, LAMC3, MAP2, MGAT4C, NHSL1, NPPB, NRXN3, RASGEF1B, SLC25A18, SLC26A3, SLC27A6, SLC30A10, SPRED2, TAFA5, TMEM132C, TPD52L1, TPRN, TTLL3, VGLL3

Column: NIHMS1835045-supplement-Supp_table_21_12.xlsx-RBM20_control-Gene
Genes (65): ADRA1B, AFF2, AFF3, ANO2, ARHGAP10, ARHGEF26, ARL15, ATOSA, BTG2, CARMIL1, CCN2, CDH20, CERS6, COL4A3, COMP, CP, DOCK5, DYNC1I1, ELL2, ETFBKMT, FGD4, GALNT15, GPM6B, IL16, ITGA1, KALRN, KCNT2, KIF13B, MAMDC2, MAP2, MB, MEGF6, MFAP5, MOB3B, MTSS1, MUSK, NPPB, OCA2, PDK3, PDLIM1, PDZRN4, PLD5, PLXDC2, PRR16, PRSS23, PTPN13, PTPRB, PWWP3B, RANBP17, RAPGEF5, RASAL2, RGCC, SERPINE1, SESN3, SGIP1, SHOC1, SLC28A2, SORBS1, SORT1, STK17B, TMEM132C, TPRN, USP53, VGLL3, ZBTB16

Column: NIHMS1835045-supplement-Supp_table_21_12.xlsx-TTN_control-Gene
Genes (137): ABLIM1, ACSM3, ACTA1, AFF2, AFF3, AGMO, AKT3, ALDH6A1, ANKRD29, APBB2, ARHGAP10, ARHGAP26, ARHGEF26, ARL15, ARRDC2, ART4, ASAP1, ASAP2, ATOSA, ATP10A, ATP10D, BMP6, CARMIL1, CCDC117, CCN2, CCND3, CDH2, CDH20, CERS6, CHST7, CLCN5, COL21A1, COL4A1, COL8A1, COLEC12, CORIN, CTDSPL, CYP19A1, DAPK1, DDAH1, DOCK5, DOCK9, ELN, ENOX2, EXT1, FGD4, FHL1, FIGN, FKBP5, FOXO3, FRZB, GALNT15, GLDN, GLYAT, GPM6B, GPR137B, GRB10, HTR4, HTR7, ICA1L, IGFBP3, IL16, IRS1, IRS2, ITGA1, KALRN, KIF13B, LAMB1, LDLRAD4, LPL, LRRC17, LTBP2, MAMDC2, MAP2, MB, MED13L, MEGF6, MFAP5, MICAL2, MOB3B, MTSS1, MTUS1, MUSK, NAV2, NOX4, NPPB, NRXN3, PCOLCE2, PCSK6, PDK4, PDZD2, PDZRN4, PINK1, PLSCR4, PLXDC2, PPM1B, PPP1CB, PRELP, PRR16, PTPN13, PTPRG, RAB8B, RAPGEF2, RAPGEF5, RASAL2, RGS11, RPGR, RYR3, SEPTIN11, SESN3, SGIP1, SHROOM3, SLC25A45, SLC28A2, SLC44A1, SLC44A5, SNCAIP, SORBS1, SORT1, SPRED2, STK17B, STOML2, SULF1, SVEP1, TMEM132C, TOP6BL, TPD52L1, TPRN, TSC22D3, TTLL3, USP53, VGLL3, WNK3, ZBTB16, ZNF385D, ZNF438, ZSCAN20

Column: NIHMS1835045-supplement-Supp_table_21_10.xlsx-LMNA_control-Gene
Genes (429): ABCA2, ABI3BP, ACSF2, ACSL1, ADAMTS6, ADAMTSL1, ADCY2, ADGRG7, ADRA1B, AFF1, AFF3, AGAP1, AGMO, AKT3, AMOTL1, ANKRD28, ANKRD29, ANKRD36, ANKS1B, ANO1, ANXA3, ANXA5, APBB2, ARHGAP10, ARHGAP18, ARHGAP21, ARHGAP22, ARHGAP26, ARHGEF26, ARID1B, ARL15, ARVCF, ASAP1, ASAP2, ASPN, ATL2, ATOSA, ATP10A, ATP10D, ATP9A, AUH, B3GLCT, BACH2, BCL2L11, BICD1, BMP4, BMP5, BTG2, C14orf132, CACNA1C, CARMIL1, CARNMT1, CASK, CBLN1, CCDC102B, CCDC171, CCDC28A, CCDC68, CCDC7, CCDC80, CCN2, CCND1, CCND3, CDC14A, CDH11, CDH2, CEP83, CERS6, CFAP96, CFH, CHAD, CHST7, CLMN, CMKLR1, CNKSR2, CNKSR3, CNTRL, COBLL1, COL16A1, COL21A1, COL4A1, COL4A2, COL4A3, COL4A4, COL5A2, COL6A6, COL8A1, COLEC12, COLGALT2, CRACD, CRISPLD1, CRPPA, CSRNP3, CTDSPL, CTTNBP2, CUL4B, CYP19A1, DDAH1, DGKH, DMTF1, DOCK5, DOCK9, DOK5, DYNC1I1, ECHDC2, EDNRA, EEF2K, EEIG2, EFHD1, EIF4E3, ELF1, ELL2, ENOX2, EPHA3, ERRFI1, ESYT2, EVI5, EXT1, F2R, FAM117B, FAR1, FBXO42, FCHSD2, FGD4, FGF14, FHIT, FIGN, FKBP5, FLRT2, FMNL2, FMOD, FMR1, FN1, FNIP2, FOSB, FOXN3, FOXO1, FOXO3, FOXP1, FRAS1, FRZB, GALNT18, GATA6, GATAD1, GLDN, GLRA3, GLRX, GNAI1, GNB5, GPCPD1, GPM6B, GPR176, GRB10, GREB1, H4C16, HBA2, HBB, HEG1, HES4, HEY1, HEYL, HIF3A, HLF, HMGCLL1, HSD17B4, HTR4, ICA1L, ID1, IGF1R, IGFBP2, IL16, IL1RAPL1, INPP4A, IQGAP2, IRAK3, IRGM, IRS2, ITGA1, ITGA10, ITGB5, ITPR3, JARID2, JMY, JUND, KALRN, KANK1, KAT6A, KCNQ5, KCTD3, KDM3A, KDM4B, KDM6A, KIF13B, KIF5C, KITLG, KLF12, KLF13, KLF15, KLF2, KLF7, KLF9, KLHL29, KLHL3, LAMB1, LDLRAD4, LGR5, LHFPL2, LIN7A, LIPH, LMCD1, LONRF2, LRMDA, LRRC17, LTBP2, MALRD1, MAMDC2, MAP1B, MAP2, MAP4, MAPKAP1, MARCHF8, MED13L, MEGF6, MEOX2, MFAP5, MICAL2, MLLT3, MOB3B, MRTFA, MTR, MTSS1, MTUS1, MUSK, MXI1, MXRA7, MYO15B, MYO1D, MYO9A, NAA11, NAALADL2, NAV2, NCKIPSD, NCOA2, NEK7, NFATC2, NHSL1, NIBAN1, NOX4, NPAS3, NPPA, NPPB, NR1D2, NRXN3, OSBPL6, OXCT1, PACSIN2, PAPLN, PAPPA, PARD3B, PARVB, PAWR, PCMTD2, PCOLCE2, PCSK6, PDK4, PDS5A, PDZD2, PDZRN4, PEAK1, PENK, PER1, PHKA1, PI16, PIK3CA, PIK3R1, PIP4K2A, PIWIL4, PLA2R1, PLB1, PLCE1, PLEKHA2, PLEKHB1, PLEKHH2, PLSCR4, PLXDC2, PLXNA2, POC1B, POSTN, PPM1B, PPP1CB, PRICKLE2, PRIMA1, PRKD3, PRKX, PRLR, PRR16, PTPDC1, PTPN13, PTPN3, PTPN9, PTPRG, PXDNL, RAB8B, RADIL, RANBP17, RAPGEF5, RASA2, RASAL2, RASL11B, RBL1, RBMS3, RBPMS, RCAN3, REPS1, RERE, RETREG3, RFTN2, RGCC, RGS11, RGS2, RHOBTB3, RIMKLB, RND3, RNF115, RNF130, RNF144A, RNF144B, RNF217, ROR1, RUFY3, RYR3, SALL3, SAMD9L, SAMHD1, SDK1, SEPTIN11, SESN3, SFRP4, SGIP1, SH3RF3, SHROOM3, SLC15A2, SLC19A2, SLC20A1, SLC25A18, SLC25A45, SLC44A1, SLC44A5, SLC9A7, SLX4IP, SMAD7, SMOC2, SMYD3, SNCAIP, SORBS1, SORT1, SOS2, SOX8, SPATA6L, SPINK13, SPOPL, SPRED2, SPSB1, SRGAP2, SSX2IP, STAT5B, STK17B, STK24, STK38, STK39, SULF1, SUPT3H, SUSD4, SYBU, SYNPO2, SYTL4, TACC1, TBC1D1, TBC1D32, TCP11L2, TENM4, TFDP2, THBS4, THSD4, TIPARP, TIPE3, TM7SF3, TMEM132C, TMEM144, TMEM204, TNS1, TOP6BL, TPD52L1, TRIO, TSC22D1, TSC22D3, TUB, UACA, UBALD2, UBAP2, ULK1, ULK2, USP53, USP54, UTRN, VIPR2, WARS2, WDFY2, WDR27, WEE1, XPO1, YLPM1, YPEL2, ZBTB16, ZBTB20, ZCCHC7, ZDHHC20, ZDHHC21, ZFAND5, ZFHX3, ZNF229, ZNF331, ZNF365, ZNF385D, ZNF438, ZNF704, ZNF804B, ZNF844, ZSWIM6

Column: NIHMS1835045-supplement-Supp_table_21_10.xlsx-PKP2_control-Gene
Genes (301): A2M, ABCG2, ABLIM1, ADAMTS5, ADD3, ADGRD1, ADRA1B, AFF1, AFF3, AGMO, AGPS, AHCTF1, AJAP1, AKAP13, AKT3, ANKRD28, ANOS1, ANXA3, APBB2, ARHGAP10, ARHGAP18, ARHGAP21, ARHGAP26, ARHGEF26, ARID1B, ARL15, ASAP1, ASCC3, ASPN, ATOSA, ATP10A, ATP10D, AUTS2, BACH2, BMP4, BTRC, CARMIL1, CCDC102B, CCDC68, CCL3, CCL4, CCN2, CCND3, CDH11, CDKL1, CERS6, CFH, CHST7, CIDEA, CLMN, COBLL1, COL4A1, COL4A2, COL4A3, COL4A4, COL8A1, COLEC12, COLGALT2, COMP, CRACD, CRPPA, CSRNP3, CTDSPL, CXCL13, DGKH, DOCK5, DOCK9, DRC8, EDNRA, EEF2K, EEIG2, EFHD1, ELAPOR2, ELF1, EMB, ENOX2, ERRFI1, EVI5, EXT1, FAM117B, FAP, FBXL20, FBXO42, FCHSD2, FGD4, FGL1, FHIT, FIGN, FKBP5, FMNL2, FNIP2, FOSB, FOXN3, FOXO3, FOXP1, GALNT13, GLYATL2, GNAI1, GPCPD1, GRB10, GREB1, GUCY1A2, HBA2, HBB, HEG1, HELB, HEY1, HLF, HMBOX1, HS3ST1, HS6ST2, HTR4, ICA1L, IFT140, IGF1R, IGFBP2, IL16, INPP4A, IQCN, IRAK3, IRS2, ITGA1, ITGA10, ITGB5, JUND, KALRN, KANK1, KCNAB1, KCNMB4, KCTD3, KIF13B, KIF5C, KLF12, KLF15, KLF2, KLF7, KLHL29, LAMB1, LDLRAD4, LIN7A, LIPH, LONRF2, LPP, LRMDA, LRRC17, LTBP2, MAMDC2, MAP1B, MAP2, MASP1, MATN4, MBNL3, MED13L, MEGF6, MEOX2, MFAP5, MICAL2, MLLT3, MME, MOB3B, MRTFA, MTR, MTSS1, MTUS1, MUSK, MYO1D, NAP1L1, NCKAP5, NCKIPSD, NCOA2, NDST4, NFATC2, NHSL1, NIBAN1, NKG7, NLGN4Y, NOX4, NPPB, NRCAM, NRXN3, OGN, OMD, OSBPL6, PAG1, PAPLN, PARD3B, PAWR, PCSK6, PDE7B, PDGFD, PDK4, PDZD2, PDZRN4, PER1, PHLDA1, PI16, PIK3CA, PIK3R1, PIP4K2A, PIWIL4, PLEKHA2, PLEKHH2, PLSCR4, PLXDC2, PLXNA2, POC1B, POSTN, PPM1B, PPP1CB, PPP2R2B, PREX2, PRG4, PRICKLE2, PRKX, PROX2, PRR16, PTPDC1, PTPN13, PTPN3, PTPN9, PTPRG, PXDNL, RAB8B, RADIL, RAI2, RANBP17, RAPGEF2, RASAL2, RBPMS, REPS1, RERE, RFTN2, RGCC, RIMKLB, RND3, RNF115, RNF144A, ROR1, RPS6KA2, SAMHD1, SCN7A, SDK1, SESN1, SESN3, SEZ6L, SFRP4, SGIP1, SGPP2, SH3RF3, SHISA6, SHROOM3, SLC10A6, SLC25A45, SLC44A1, SLITRK4, SMOC2, SNCAIP, SORT1, SOS2, SPOPL, SPRED2, SPSB1, SRGAP1, SSX2IP, STIM1, STK17B, STK39, STX7, SULF1, SVEP1, TACC1, TBC1D1, TENM4, TFDP2, THBS4, THSD4, TIPARP, TLL2, TMEM132C, TMEM144, TNS3, TOP6BL, TRIO, TSC22D3, UACA, ULK1, USP53, USP54, UST, UTRN, WARS2, XG, XPO1, YPEL1, ZBTB16, ZFAND5, ZFHX3, ZNF385D, ZNF608, ZNF704, ZNF844

Column: NIHMS1835045-supplement-Supp_table_21_10.xlsx-PVneg_control-Gene
Genes (144): ACP6, ACSM1, ADRA1B, AFF3, AGMO, ANKRD28, ANO1, ANOS1, ARHGAP10, ARHGAP18, ARHGDIG, ARHGEF26, ARL15, ASAP1, ASPN, ATP10A, ATP10D, BACH2, BATF, BCL11B, BICD1, BMP6, CBLN1, CCDC68, CCN2, CCND3, CDH11, CERS6, CHST7, CIDEC, COL8A1, COLEC12, COLGALT2, COMP, CRISPLD1, CRPPA, DACT2, DDAH1, DOCK5, EDNRA, EPHA3, FAM117B, FAM9B, FAP, FBXO42, FCHSD2, FGD4, FGF14, FIGN, FKBP5, FMNL2, FOSB, GOLGA6L10, GPCPD1, GPM6B, GPT2, HEY1, HS3ST3A1, HS6ST2, HTR4, ICA1L, IL16, IRS2, ITGA1, ITGA10, KALRN, KCNE1, KCNF1, KIF13B, KIRREL3, KLF12, KLHL29, LIN7A, LIPH, LRMDA, LTBP2, MAMDC2, MAML3, MAP2, MEOX2, METTL27, MME, MOB3B, MTUS1, MUSK, MYO1A, MYO1D, NOX4, NPPB, NRXN3, OMD, PCSK6, PDE7B, PDZD2, PDZRN4, PEAK1, PI15, PLB1, PLCB4, PLEKHH2, PLXDC2, PLXNA2, POSTN, PPP1CB, PTPDC1, PTPN13, PTPN3, PTPN9, RAPGEF5, RASAL2, RETREG3, RFTN2, RNF115, ROR1, SAMD5, SEPTIN11, SESN3, SEZ6L, SFRP4, SGIP1, SGK3, SHROOM3, SLC10A6, SLC25A41, SLC38A11, SLC41A2, SMOC2, SORT1, SOX8, SPINK13, SPRED2, STK17B, SUSD2, TENM4, THBS4, THSD4, TLL2, TMEM132C, TOP6BL, UACA, ZNF132, ZNF365, ZNF608, ZNF704
